Paper: PMC8256806
Gene lists read by software from the paper's tables and supplementary files (Rummagene). Names were converted to human gene symbols, whatever the organism studied; row order is not kept.

Column: peerj-09-11595-s001.docx-1-Gene
Caption: The smallest cross-validation error was obtained for K = 10 (**Fig. S1**)  Supplemental Figure and Tables  Click here for additional data file
Genes (50): ADCY10 ASXL3 ATP1B1 B4GALT6 C18orf21 CD247 CELF4 CNTN1 CREG1 DCAF6 DPT DSC1 DSC2 DSG1 DSG3 DSG4 DTNA FHOD3 GALNT1 GAREM1 GBP2 GPA33 GPR161 GREB1L GTF2B KIAA1328 KYAT3 LRRK2 MAPRE2 MOCOS MPZL1 NME7 NOL4 PDZRN4 PKN2 POU2F1 RCSD1 RIMS1 RNF138 RPRD1A SLC2A13 STYXL2 TBX19 TPGS2 TTR ZNF146 ZNF260 ZNF382 ZNF461 ZSCAN30

Column: peerj-09-11595-s001.docx-3-Gene
Caption: The smallest cross-validation error was obtained for K = 10 (**Fig. S1**)  Supplemental Figure and Tables  Click here for additional data file
Genes (68): ASB4 ASXL3 AUTS2 B4GALT6 BCAS1 C18orf21 CACNA1E CAPS2 CCT6B CEP120 CEP152 CHRDL2 CNTN1 CUX1 CYP24A1 DOCK8 DSG3 DTNA EEIG2 EFHD1 FAM184A FHOD3 FRMD4A GALNT1 GAREM1 GLIPR1 GORASP2 IQCM ITPR1 KIAA1328 KIF26B LOXL2 MAGI3 MAPRE2 MEI1 METTL4 MICAL3 MOCS2 MTMR12 NOL4 NTF3 PCDHAC2 PCSK5 PDZRN4 PEBP4 PGM5 PRMT8 PSMD3 RBMS3 RNF138 ROBO1 RPRD1A SFMBT2 SHTN1 SIM2 SLC25A17 SLC39A14 SLFN14 TSPAN2 TTR UNC13C USP18 VAV3 XRRA1 ZMAT4 ZNF536 ZNF792 ZYG11B

Column: peerj-09-11595-s001.docx-5-Gene
Caption: The smallest cross-validation error was obtained for K = 10 (**Fig. S1**)  Supplemental Figure and Tables  Click here for additional data file
Genes (7): AP1B1 EWSR1 KREMEN1 NEFH THOC5 TTC28 ZNRF3

Column: peerj-09-11595-s001.docx-7-Gene
Caption: The smallest cross-validation error was obtained for K = 10 (**Fig. S1**)  Supplemental Figure and Tables  Click here for additional data file
Genes (8): FBXL4 FHL5 GPR63 KLHL32 MANEA MMS22L POU3F2 UFL1

Column: peerj-09-11595-s001.docx-11-Gene
Caption: The smallest cross-validation error was obtained for K = 10 (**Fig. S1**)  Supplemental Figure and Tables  Click here for additional data file
Genes (20): ASB4 BRDT CCDC18 CFAP20 CSNK2A2 DIPK1A DYNC1I1 EVI5 GFI1 GLMN KIFC3 MTF2 PDK4 PON2 PON3 PPP1R9A RPAP2 SGCE SLC25A13 TMED5
